Paper: PMC10015889
Source: Rummagene, which extracts columns of genes from supplementary tables. Genes are given as human symbols even where the study used another organism, and not in the table's order.

Column: fimmu-14-1128641.nxml--Subject_code
Caption: the pooled FVIII exon 22-23 junction peptides when tested using IFN-γ ELISPOT assays ( **Table 3**)  IFN-γ ELiSpot responses of Int22Inv PBMCs to pooled junction peptides (FVIII 2103-2146)G1G2G3G4*G5G6G7G8G9
Genes (5): MSH5, CLIC1, BAG6, GPANK1, PRB3
